Paper: PMC8159740 (part 6 of 6)
Source: Rummagene, which extracts columns of genes from supplementary tables. Genes are given as human symbols even where the study used another organism, and not in the table's order.

Column: 41380_2019_563_MOESM16_ESM.xlsx-AD_AD_Control-Unnamed_8
Caption: Supplemental Table S8a
Genes (42): CHD4 CAP1 ROCK1 FMR1 TRIM9 RAB14 ANK3 STAG2 SIPA1L1 IFT74 HYPK CEP104 KIZ MAP1B NIN KIF1A PPP1R9B CEP290 KIF3A WASL CHD3 CFL1 PLEC APC RAPGEF6 CCDC181 APBB1 CLIP1 NCKAP1 PCM1 AHI1 OFD1 RRAGD SMARCA2 CTTN CDC42BPA KTN1 CCDC88A MAP1A GRIA2 HSPA8 EIF3A

Column: 41380_2019_563_MOESM16_ESM.xlsx-AD_AD_Control-Unnamed_9
Caption: Supplemental Table S8a
Genes (14): PDE4DIP TPR KCNMA1 MAP2 KIF1B RABL6 DST MNS1 MACF1 CCDC66 MAP7D1 SCLT1 SLC30A9 DYNC1H1

Column: 41380_2019_563_MOESM16_ESM.xlsx-AD_AD_Control-Unnamed_10
Caption: Supplemental Table S8a
Genes (86): SPECC1 CEP164 RBM39 MYH11 EML6 ACACA TCTN2 LYST ATP1A1 MTSS2 TTLL7 ARHGAP24 CAPRIN2 TTC17 RPGR SORBS2 SPECC1L TTLL11 HERC2 CEP85 CABYR CEP57L1 MAPT USP33 CSNK1A1 MICAL3 DNM3 HSP90AA1 TBCA POC5 NRCAM MYO1B HSP90AB1 NAV3 RALA ACTB SYT11 NEIL1 PSEN1 DNM1 SPTAN1 NCOR1 SPEF2 SYNE2 PLS3 VAPB ALDOC CLASP2 ITGB1BP1 ARHGAP26 C2CD3 TTC8 APPL1 MARK2 SPATA6 TADA2A SPAG9 CAP2 BCL10 UPF3B GAPDH FERMT2 CDC14B PTPN21 ABCA2 CLTC NEK1 UTRN CEP83 MYOM1 FBF1 AGTPBP1 RGS2 CFAP44 MAK EEF2 PPP4R3B HNRNPC SGIP1 KMT2E MCM3 CEP70 MYO9A EEF1A1 GPHN TPT1

Column: 41380_2019_563_MOESM16_ESM.xlsx-AD_AD_Control-Unnamed_11
Caption: Supplemental Table S8a
Genes (73): SDCCAG8 PTPN4 OSBPL10 CDH7 PDE4D CTNNB1 CDH20 SHROOM3 SPTBN2 FLACC1 SNCA DIDO1 NPM1 CACNA1C FMN2 VRK1 SS18 PTK2 PRKACB RAD18 PLA2G6 MYRIP GAS7 CEP43 CDC42BPB CCT6A MCPH1 SETD2 MYO16 KLC1 TLN2 EML4 TTN NPHP1 AGBL4 CLSTN1 APP ERC2 SBDS MSRA GPSM2 TBC1D30 CROCC PLEKHH1 ASAP1 RPS6KA1 VMAC PPP1R12C ATXN7 PKD2 PTPRN LCA5 CACNA1D RANBP9 FAM107A IKBKG SLAIN1 SORBS1 TBCEL DNAI4 POLB KBTBD8 DCX STRBP MYO10 BIRC6 COBL TUBB4A CLNS1A SPTB SARM1 CCDC78 PRKCB
